Paper: PMC5062931 (part 3 of 5)
Source: Rummagene, which extracts columns of genes from supplementary tables. Genes are given as human symbols even where the study used another organism, and not in the table's order.

Column: 13148_2016_274_MOESM5_ESM.xls-Additional_file_5B-Additional_file_5B_IGHV_unmutated_specific_CLL_hypermethylated_genes_in_B_cell_comparison
Genes (1628): WDR90, RMDN2, LPCAT2, AGXT2, GAK, C2CD4C, LRP5, PRCD, ZUP1, CXXC5, AMOTL2, BEST4, ZFAND4, C19orf38, EYS, C19orf47, HOXA6, TMEM192, IFT52, HLF, PRR19, CADPS, ADAMTS3, PVR, PACSIN2, NEFH, PRKCZ, NT5C2, HEPN1, CCDC149, PARG, NOTCH1, SIKE1, ANAPC11, CCDC184, UBE3C, PSMD11, CRLF2, GNG7, CLDN4, CACNA1I, ACBD5, AKR7A3, DLG2, STAT3, MIB1, DPP7, ZER1, PCCB, MYO9B, FBRS, TENT5B, PLK1, GTF2IRD1, NLGN3, DCDC2C, AJM1, TENT2, CALCOCO2, BTBD8, VWF, CBLN4, ABHD11, STRADA, SERTM2, ASL, GTF2F2, LENG8, FAM43B, CDC42BPA, DPM1, GPATCH2, MED25, BMAL2, TCEANC, SPPL2B, EOLA1, CADM4, MAMDC2, NAV1, CRTC1, ACOT12, STARD6, CSNK1E, PARM1, SLC41A2, MPPED1, RPL22, PKN3, CMC2, CPQ, PDE8A, C5orf34, ITGA1, HPCA, MUS81, FMO5, GTF2IRD2B, ADAMTS2, TASP1, DKK1, AASS, RALGAPA1, ARL4C, PIN4, GCC2, SESN1, PEAK1, MPP7, CD37, LMTK3, SEC14L5, RGPD1, EXOC3L1, CORO1A, LGR6, TANC2, PSG8, TRPM8, ASIC1, LINGO3, IRAG1, TRIM71, AKR1A1, DLGAP2, HOXA7, PWWP3A, ST8SIA5, KDELR2, BBX, GRK4, HAPLN4, NUP210L, JAKMIP3, CD320, AGRN, ANKS3, PLEKHG6, ZSWIM9, BPTF, LY6G5C, DNAH1, DAB2IP, SLC45A3, SAE1, MMP9, GCGR, IRS4, NAA38, BRSK2, FANCI, HSDL2, MOB2, FCER2, ZFP90, KIF26A, GAS2, PLCXD1, TRPC4AP, ABCA3, KANK1, CDH22, ZSCAN1, CT47A6, ADGRL1, THEM4, DPPA3, EEA1, TRIM2, BCAS3, GARIN5A, CSNK2A1, CD164L2, ANGPTL1, DMXL1, ZFP57, CHAC1, STYX, TMBIM6, ENSA, NUPR2, GPC5, ABHD12, GTF2H2, LSM2, SPACA6, CTSL, HOOK2, NAALADL2, SFPQ, PPP1R42, TPD52L1, RAMP3, TACSTD2, ZNF707, ATP5MJ, ZNF589, DHX34, ERICH6, CFAP65, TMEM132B, NME1, STAG1, TAFA5, KLHL27, SUZ12, ZBTB7A, ARNT2, ZNF565, PPA2, GALP, CLSTN1, BCKDK, ABAT, SIN3A, ADRA2C, BCAN, KDM5B, RPL17, RBL1, CORO1C, MBOAT7, AKNAD1, TMEM121, MSI2, WDR4, SLC29A2, PRMT3, TRABD2B, MAPK8IP3, SETX, SPATA6, PSMB2, DENND1C, SLC17A3, UNC5A, CDK17, MAP1S, CLIC4, TBC1D16, TAP1, HMGA1, SOST, ERCC8, RPS19BP1, LRRC3B, CHRNB2, NPTX1, LIPH, PPIL6, ARHGEF16, SACK1G, EPHA8, SNX9, DES, CAGE1, CRYBB1, HDAC5, DDIT4, SH3RF3, ENPP7, MMEL1, ANKRD34C, ZNF561, ASPG, MAPK10, GBGT1, F7, HDX, STAC, TMEM108, RNF145, KCNMB2, PTMA, AGPAT3, CACNA2D1, INPP5A, QTRT1, CCNB3, APOL5, CASC3, ASAP1, RABL6, C1orf87, CEL, PARP10, SLIT3, CETN1, EEFSEC, IFNL4, IP6K1, UBXN1, SLC6A18, FHAD1, VCPIP1, NLK, CT47A9, C22orf39, ETS2, PPA1, RTP3, WDR62, RTBDN, HIBCH, DST, ZNF345, GSTO2, FAP, ADCY2, ME2, LRRC36, PRR4, PRR20C, SKI, SPATA22, FGF1, EDDM3B, ITGAD, PHIP, COL5A2, GAL3ST2, NCSTN, MTIF2, SLC12A5, MROH1, TJP2, KIAA0319, EPCAM, P2RX5, TAF4B, EXOC4, SLC7A5, TMEM89, ANO2, CAMKMT, AHRR, SERP1, DNAJC21, CD53, MRFAP1, GAGE12C, FOXL1, COL6A1, GPR42, NFAT5, KCNH1, UBE2J2, GOT1, ARMH1, KRT4, LYPD5, ZFYVE26, DNAJC13, CDNF, TXNDC16, RAP1GAP, COL8A2, RPS6KC1, MTDH, POR, SYT7, C3, HIC2, SPG11, PLOD2, KIF26B, POU4F1, SPAG16, ITGB4, OSR1, PEX11G, ARHGEF4, HRH1, BACH1, TMEM94, ADSS2, KNL1, TRPV1, SGCG, CASR, EXOSC10, CLTCL1, RNF150, ADARB1, BNIP3L, YPEL3, UBN2, SAP30BP, SSH2, GPR33, ST3GAL4, NKAIN3, KIF1A, PRSS33, HORMAD2, CT47A2, MRPL54, LAPTM4A, KCNB1, REEP3, TRIOBP, MON2, FBXL16, CCDC30, ZNF83, USP54, TBC1D9B, MYO1D, CEP128, RSPO1, CDC42EP5, TMEM131, AGO2, PLXDC1, RAD18, FUT3, FARP2, TOP6BL, NFRKB, SCP2, CT47A4, TM9SF1, CCDC134, MICAL3, HOOK3, CERCAM, ANKHD1, MTERF1, NTN5, FUCA1, SLC2A6, LMO4, CNNM2, PGLYRP2, LCOR, SLC2A9, KLHL3, UQCRH, NPIPB11, FAF1, AVP, SLC9C2, GIPR, BRWD3, CACNG6, MAN2B1, SRRM4, CLDN12, GALNT9, MEIOB, TMED3, ZC2HC1B, CGB1, TMEM150B, LPAR5, DHX40, USP19, TTC9B, ZNF628, RPH3A, PPP1R18, ZNF138, WDR27, COX10, SYNGAP1, CXorf49B, SCN4A, ADAMTS13, TRA2A, NME7, NACC2, USP24, ZYG11A, PIK3C3, RPP40, NLGN4X, GET1, CLIP1, FKBPL, GOLGA3, IL6R, CRISPLD2, NPIPB6, CD226, KCNS1, METTL9, SLC5A7, SOWAHB, OSBPL1A, PPP2R3B, LIN54, MAX, PDZD7, SRSF5, STARD9, PI4KB, NDUFS1, ASCL2, ITGB1BP2, TMIE, RAB5C, KIF13A, MVP, PCCA, MFN1, TRAF2, GPHB5, KLC4, TGM2, YBX2, SPOCD1, FGF3, PPIL2, ATG4D, SHROOM1, GATA5, PLK3, DHX9, ZNF878, NLRC3, YPEL2, CFAP20, TMPRSS12, WDR70, OTUD7A, RFPL4AL1, ZNF383, CHD9, TAF2, NPIPB4, CT47A12, SULT2B1, KALRN, OPRD1, GFPT2, HSP90AA1, ATP2C2, SUSD4, ZFTRAF1, ACTC1, ABRAXAS2, ITGAL, AP3B2, COL18A1, DUS2, PHETA2, UGT2B17, MTARC2, NLRP2, LRP1B, PSG11, COXFA4L3, ALCAM, NCOR2, PLEKHA5, KLC1, HSD17B4, SLC25A33, MCTS2, KMT2E, ZNF444, WNT2B, EXD3, MOSMO, MYH9, CLK3, TNK2, CD1E, HGSNAT, KCNG1, HOXB1, NPY4R, EIF4E1B, RNF152, GAPVD1, F12, HORMAD1, MAGEE1, BIRC6, PLGRKT, SCAMP5, SPTSSB, TANC1, PHLPP1, ARMC8, DNHD1, FIGNL1, ACIN1, FCHSD2, DOCK1, KIF17, TSHR, NRBP2, BBS9, HIGD1A, NDUFA11, TMEM161B, SART1, PPP1R12B, BTBD2, SACK1B, CFAP74, ZNF335, CYFIP2, ZFR, MARCHF5, CACUL1, DAXX, PPP4R3A, OR10H2, OPA1, PHACTR2, MYO16, ZNF771, ATP8B3, CCNP, RELB, DENND5A, CCDC8, SEC24D, TTC28, LARGE1, CDHR1, KCNH6, SLC44A3, UBE2L5, CNTLN, PPP1R16B, ZNF559-ZNF177, MARK4, TMEM191C, RAB10, MAML3, NPHS1, MYO9A, MAP1LC3B, COQ10B, RECK, ITGBL1, TOR2A, ZNF805, ASNS, MYCBP2, INPP5K, PNKP, ALDH6A1, C12orf42, USP20, SLC30A9, FUNDC1, RELL1, CCNL2, OR11A1, RNF4, HIP1, SAMD14, SYNE1, SCN1B, SLC35E2B, BTRC, TDRD5, ZNF575, SLC22A31, ATP8B4, STARD13, MCCC1, RWDD4, RFPL2, SMOC1, PPP2R3A, ARHGAP22, KCNG3, ADH1A, FAM90A1, SLC71A2, POLK, PCDHA12, MARCHF10, CT47A7, DYRK1B, ENG, GRM4, GCH1, CASZ1, NFIC, CCDC34, PLA2G1B, IRF6, ZNF583, SLC25A6, CLMP, FBLN1, SHISA8, TUBA8, OTUD1, SACK1F, SLC35D4, MAG, PC, FAM217B, ABO, TENM2, UBALD1, TNXB, PCLAF, COL11A2, NEU4, TRH, OR4N2, KANSL1, DEAF1, MOXD1, BAZ2B, ANKS1A, STC2, SNX10, ARHGEF18, ORC3, ASAP2, BANK1, RTF1, CD40, LACTBL1, PHF24, D2HGDH, PBX1, SEC63, TEX29, PJA2, PDE9A, TRIP6, IQCF1, DLG1, APLP1, XAF1, FANCA, ANXA2, PLCD3, SND1, HAPLN1, TEKT1, PRLHR, SAMD8, OLFM3, RNF217, WAPL, TWIST2, KCNQ2, CCDC7, SMTNL2, GTF2F1, PITX3, TRIB3, ALPG, PRKN, VPS37B, ANKRD30A, CEMIP2, ZCCHC14, SGSM1, CD81, SLC2A11, ZNF493, NSUN4, DOT1L, AGO3, P2RY2, RBPJL, ARHGEF35, DUOX2, GOSR1, APC2, RNF223, MBOAT1, LARS2, ARMC2, MEGF8, TMEM91, SIGLEC15, EWSR1, ANHX, AKT3, ARHGEF17, ASCL4, SSR1, AP1M2, NPEPPS, ACER1, CACNA1D, CRKL, NWD1, R3HDM4, DENND3, CERKL, MAJIN, RFTN1, PRAM1, TMEM171, MYO1C, ARPC3, KDM2A, AKNA, NEURL3, TOP2A, BMP6, USP7, RPL7L1, ELK4, HTATIP2, C2CD4B, SYT5, GARRE1, PBX4, MAPK6, CD96, DOCK3, ZNF675, CORO7, INHBB, SLC66A2, COL6A2, BEST2, GCAT, DGKB, HSPG2, GOLM2, SMTN, ASIC2, PIAS1, GATAD2B, GSTM1, KBTBD12, ANKRD13C, MEIG1, TRNAU1AP, PLEKHD1, SULT1A2, PPP6R2, GRIP1, ENO4, YPEL1, IGSF9B, TBC1D13, AP4E1, UPP2, TATDN1, APBB2, TNFRSF13C, DNMT1, MYF6, RABGAP1L, YY1, CNTNAP3B, KIF6, ZSWIM5, GLMN, KCNA6, ZIM2, ZFP62, OXGR1, ANO7, NADSYN1, STRC, CFAP53, DHX37, NRG4, PID1, F9, ADH5, IGLON5, CCDC183, CSNK1G2, SECISBP2, ATXN2, POC5, CXCL6, DMRTA1, KNOP1, MACROH2A1, RNF38, TCF7L2, ZBED4, GLP1R, SLC12A7, PTPRQ, P2RY8, SYNM, NSD1, MAML2, LHX6, FNBP4, DDX20, ACOXL, BRD4, MRPL14, CCDC77, DENND2A, ANKRD11, PXN, SPOCK1, CTDSP2, PPIP5K1, MSI1, JADE1, RAP2A, MBIP, SPATA6L, ARSG, GCNT1, CDH26, BCL7B, SLC9A1, C4A, DAPK3, ZNF276, GPHN, EGR2, SCYL1, ZNF865, ATXN7L3B, GRIN1, AKT1, WDR26, DDX19A, TPR, SLC16A12, QPRT, DACT3, CALY, KRT6C, PCGF6, DTHD1, EPHB1, NAA40, CASP8, LTBR, CTHRC1, FCAR, PTGS1, AKTIP, KCNQ3, ERBIN, SNAPC3, ACYP2, ZBTB32, PCDHA4, GREM1, UTRN, COMMD8, CKM, ATP10B, RIMKLA, ANO8, CHMP1A, SPAAR, OSBPL9, EML2, ACTN2, ZNF618, ELP1, CDC14B, RHPN2, RASAL3, ACVR1B, RBM20, PKNOX1, OPA3, AK9, PDZD2, OXT, S100A4, STIL, JAGN1, PLD1, PRODH, SGK2, SLC16A3, C14orf93, IGF2BP2, FOXC2, GJC1, GNAI2, PGAP6, ARHGAP35, PTGR1, CDH18, PTPRJ, WWC2, TIMP3, ERN2, PLA2G7, PIP5K1B, SLC16A8, TTC7B, SIN3B, FLOT2, H3C4, MBOAT2, MARCHF2, PARVG, SPTBN4, PIEZO1, NHLRC1, TTC9C, M1AP, CPNE7, PPP2R1A, SYMPK, FOXJ3, SLC8A2, FAM222B, SPOP, RIN2, MAN1A2, PPP1R12C, ZMYM4, ARL13B, GATAD2A, SETD1A, ZNF571, ANXA7, PADI4, MAP3K19, DBX2, PEMT, AGO4, KCP, MINDY2, MCM3, TMEM120B, AKT2, RFK, ASPDH, FRY, ZSCAN10, PPFIA2, TTLL5, KCND2, MAPKAP1, CCDC57, SRR, ZNF598, AKAP8L, SYF2, ETNPPL, CDC42SE2, SLC15A2, SHISAL1, RNF25, SMC1A, ZNF763, C10orf143, BCLAF3, SDCCAG8, LY6H, KCNT2, RTN3, THEM6, PHGDH, RABEP1, ITPKC, CCDC22, ABL1, SNX2, ROCK1, SMYD4, CACNG7, SLC60A2, NTPCR, RRP15, RABAC1, PRG3, LPIN1, TUBB6, NPIPB12, YTHDF2, CLOCK, HES5, CATSPERD, WDR12, TMEM154, DNAH10, AP3D1, KCNG2, HERPUD2, FCRL1, ISG20, HSPA6, XXYLT1, SELENOI, NUAK1, PTGR3, ST7, ATP13A2, RASEF, ARHGEF11, SLC25A18, NDN, AK5, PIP5K1C, EMC7, FLT4, TMEM44, ITPR1, LZTR1, KLK8, FBP2, SPAG7, DOK7, SLC6A6, TSPAN9, AP2A1, CFAP91, EFNA2, HOXA2, ZNF616, DPP9, RGS22, NDUFAF1, LCE3C, BPHL, CCDC6, CELA3A, SAMM50, DSCAM, PDE4D, CT47A11, MRGPRE, CELF6, KIF4A, BICRA, PTCRA, PRNP, LIMK1, ZNF568, ARHGAP32, POLR2F, SLC25A26, PEAR1, FAAP100, ATF7IP2, PKIB, NFIA, RPRD2, ATF7IP, TRDN, OGG1, TMEM254, CDH24, SKAP2, ALDH16A1, TBC1D4, ZNF207, GLYATL2, GOLPH3L, SPESP1, IGBP1, UBXN8, KCNMA1, BUD13, TRIM29, SIPA1, BICD1, PPM1N, TFCP2, PACS2, ANO4, SH2D4A, MYO7A, PPP2R3C, KATNAL1, RYR3, BTAF1, MICU3, CYTH4, AKAP13, FAM53A, ZDHHC11, S1PR4, PHOX2A, PNPT1, ESCO1, CAPN1, YIF1B, RELN, DNAH5, COL23A1, DACT2, STXBP5L, DLGAP3, LDB3, TUBA3E, UBE2L3, DAG1, PCMT1, ZNF609, SPRTN, ARHGAP11A, LPO, PEX5L, LATS1, TOP2B, PCIF1, TUBG1, CBLB, TMEM35A, ADAMTS17, DUSP8, SDK1, PPP1R26, ARRDC5, CDC27, UBE4B, PITPNC1, SLC9A3, PALM, NDNF, ATXN7, CCDC60, MON1B, LAMA5, INPP5B, WASF3, RHOT1, RTL9, HECW1, TCF20, OR2Z1, PLCB1, ZNF875, SLC35D2, PTOV1, RGPD8, UBE2D4, CLUL1, CACNA1B, ASCC2, APOBEC1, KIAA1191, DNAI1, FCHO1, IRAK3, HLA-DRB1, SFSWAP, OXTR, IGDCC4, TMPRSS2, VPREB3, FSTL4, GAA, SIGLEC16, SMCO3, TSBP1, TMEM267, MEMO1, RGS3, KCNJ12, RREB1, ASB18, TMTC4, CDC42EP3, SNX6, ZNF787, CSMD2, FRAT2, KCNH2, NOTCH2, ARHGAP39, ARFGAP1, RBM47, ELAVL3, RPL11, ARPC5L, RBPMS2, FRRS1, FAM91A1, SLC37A1, KLK4, PLA2G4B, PIF1, E4F1, AUTS2, BCL2L14, USP36, MAVS, CRYAB, ADGRL4, ARL3, ARSI, RESP18, SETD3, NTRK3, RPS6KA2, OCLN, GBA1, ADAMTS14, SDHA, PKD2L2, DRC11, XPO4, ACOT8, ZPBP2, ELFN2, NEURL1B, CDKN3, TAF7L, RCC1, NUCKS1, CLEC16A, SEC61A2, CPXM1, MUC19, FOXK1, RLIM, TUSC3, STRN4, C5orf22, SYN3, LMO1, CGNL1, GABRG3, PLCD1, KEAP1, EPOR, FLT1, TBCB, ANK1, SOX4, RIGI, PLEKHM3, ARL15, POU3F4, TUBD1, TSPAN1, SLC4A8, HECW2, IPO8, RBFOX3, ZNF487, MMP15, POU3F1, C4B, TRPC6, RNF111, MAP3K3, CTCF, KIAA1671, PTPRD, TMEM215, TRPS1, FSIP1, PLCB3, ZSWIM2, FAM186A, ASMT, PRSS22, ANKRD24, TTLL8, JAM3, FAM180A, MASP1, PRMT1, KIF2A, HCRTR1, TPO, AS3MT, BTBD10, ZNF460, ZNF462, BEGAIN, PPP2R2D, NEU3, TEX14, ULK1, BRD1, FAM13A, CCNYL1, DCTPP1, CPAMD8, RPS10, DPYD, PLCH2, CCDC85C, HESX1, MICU2, ACVR1, MYORG, HDAC4, TCF24, SLC15A1, CNKSR1, BRWD1, SEC23B, MIGA2, COX6B2, SV2A, PRSS36, RNGTT, HOXC6, KCNQ4, TPCN1, TMED10, MMP16, L3MBTL1, KRT27, CPXCR1, CDH13, ZNF557, MYCL, TRIM9, WNT6, IL17REL, MYT1L, GNAL, C2orf68, TIAM1, EGR4, KCNH3, TSPAN18, ANKRD33B, TNMD, TCP11, DHX57, PLAAT1, GUCD1, CT47A8, XRCC6, EXOC2, CPNE4, KCNA1, LBP, LRRC27, MYO1F, CHID1, EDAR, PPT1, CCND3, ST8SIA4, ABI2, DSCAML1, EHMT1, GPR55, NHLRC3, TLN2, XPO7, ANKS1B, PYHIN1, ABHD6, MRPL46, FGF9, CRH, MTMR3, DMPK, KCNMB3, BAIAP2L1, CCDC17, RAB20, RNF112, GYS2, CFAP92, RNPEPL1, ZFAND6, POLD1, SLC25A10, ATL1, ATP2A3, MISP, VEPH1, TNR, CDH1, ARRB2, NBEAL1, TRIM22, ACAN, PRAC2, PRICKLE2, STX1A, POU2F2, HIF3A, ZFP37, PCGF3, TMEM170B, UNK, CNTNAP3, PLEKHA4, RNF213, DIP2C, PCNX1, VSTM1, ZNF428, SMG6, MEX3B, MKNK2, TCAF2, ZFP64, FAM47C, SPACA1, LRFN1, RGS12, MAGI3, KCNN1, SLC19A1, ZNF354A, COPB2, CYP4A11, TERF2IP, KIAA1549, GNAS, SPTBN5, GRK3, PLPP2, CYSLTR1, CACNA1C, ZSWIM4, NDUFA12, TRUB2, PCDH1, ZNF384, NELFB, STK36, DCAF15, SDR42E2, PARP16, TERT, TRIM8, WIPF3, REEP1, TMEM250, SNX30, SNX5, DOCK5, TSNAXIP1, PSPH, TXNL1, ARHGEF39, PRUNE2, INSM2, C1QTNF4, SPACA9, TRIML2, USP42, ROR1, C20orf203, VAV2, CDKL3, RPTOR, ARHGAP8, HYLS1, PSPC1, TMEM145, ANAPC2, UBL3, PLB1, RRAD, DHX58, YARS2, SPIC, LAPTM4B, ACOX1, PPOX, ZNF584, SHISA7, IFI16, CFAP73, CDC42BPB, RBMXL3, PXDN, ZNF451, SIK1, SLC1A1, ERC2, HTT, NES, ENOPH1, TBC1D22A, CAPS2, CDK19, TAL1, TFDP3, BHLHE22, PCLO, FBXO17, TP53TG3C, FAM227B, PRSS3, VAT1L, HAGH, MIIP, RASGEF1A, PPP1R21, ILF3, UBR2, ATP6V1E2, GLTPD2, SKA3, NUTM2D, COL25A1, UBAC1, GBF1, HACD3, AMN, VCL, TRIB1, ZNF454, MYO10, SLC18A1, CORO2B, SLC3A1, ZBTB45, GHSR, PTPN14, ROR2, QTGAL, HVCN1, ZNF430, AP1M1, ANKRD6, ANK2, LZTS3, CFC1B, PCNX2, VMP1, ZNRF4, CT47A10, MPZL1, DDHD2, TMEM239, MYO1B

Column: 13148_2016_274_MOESM5_ESM.xls-Additional_file_5B-Unnamed_1
Genes (1667): MYO1B, AP3B2, SLC35E2B, ZFAND6, RFTN1, SLIT3, SECISBP2, PITX3, OR10H2, ARHGEF4, KANK1, TACSTD2, PPOX, ZNF138, ACAN, PXDN, CASC3, COPB2, SYT7, GJC1, DPP9, SLC2A6, MOB2, RCC1, LACTBL1, IFT52, MMP15, LY6H, ZNRF4, LIPH, CFAP91, TMED3, CACNA2D1, DOCK1, SRRM4, COL11A2, TRPM8, UBE2J2, SEC23B, FAM53A, CKM, TANC2, ROR1, AKNAD1, SLC17A3, REEP1, CD37, SLC29A2, LMTK3, CDC42BPA, SLC16A3, TMEM267, HORMAD1, ZNF658, BCAS3, SMC1A, ACBD5, MUC8, H4C14, ACTC1, TRDN, PCLAF, ACER1, CDH13, TMEM120B, PARG, PTPRQ, ACOX1, DOCK5, ZNF787, PNKP, ABRAXAS2, ZNHIT3, CACNG6, ANO4, APOBEC1, TMIE, SLC45A3, BEST2, LAPTM4A, SLC16A12, TGM2, DHX37, CD81, RNPEPL1, KIF2A, RAB20, ZFP64, GNAI2, TMEM192, KLHL27, ANGPTL1, GTF2IRD1, ZNF875, THEM6, EEA1, ASIC1, BRD4, ANKRD30A, MEX3B, KNOP1, AKT2, SPG11, TMEM191C, SLC6A18, ASCL2, FOXL1, TRIML2, INPP5B, PEX5L, ABI2, TSPAN18, GALNT9, RBPJL, MARCHF10, STX1A, MUS81, GNAL, GCH1, BTBD2, ABAT, NUCKS1, ARHGEF17, CDC42EP3, HIC2, PKN3, EDDM3B, MINDY2, ALDH6A1, AP3D1, BRWD3, VWF, CDKL3, SCYL1, MSI1, CHN2, PLEKHG6, SPAG16, RASGEF1A, NTPCR, SPATA22, ANKRD24, SV2A, PDZD7, HOXB1, HTATIP2, GSTM1, PLAAT1, NPTX1, S100A4, PRSS22, PACSIN2, XAF1, ACOXL, DOK7, ACOT12, IFNL4, OR11A1, PRMT3, FARP2, ZNF571, FAM90A1, ELP1, TEX29, TMEM94, ZC2HC1B, RABAC1, CDC27, DMXL1, TAF4B, RMDN2, ZSWIM9, NFIA, CRH, PLA2G1B, CCDC60, ASAP1, FGF1, CXCL6, C3, IPO8, PARP10, COQ10B, ARHGEF11, POU2F2, GBA1, YPEL1, AK5, PRLHR, HCRTR1, EPHA8, TSNAXIP1, PBX1, SHISAL1, PCDHA12, TFDP3, CD320, PYHIN1, CXXC5, AP2A1, ST3GAL4, TSBP1, CLDN4, CDC14B, ANKS1B, IL17REL, P2RY8, GABRG3, ZNF575, RHOT1, UBE4B, NAA60, SLC60A2, FBXO17, ACYP2, ZFP62, ARHGEF18, JAGN1, BBX, FAF1, CD53, SSH2, CAMKMT, PLD1, C1orf87, CDC42EP5, CXorf49B, SACK1G, NBEAL1, EXOSC10, KRT4, NFAT5, FBXL16, PPM1N, KLC1, EFNA2, SAMD8, SEC63, PTOV1, QTGAL, FHAD1, MAML3, MAGEE1, TRNAU1AP, GIPR, ZNF430, TSHR, AKT3, PKD2L2, HACD3, NES, PGAP6, NDUFAF1, OXTR, SPATA6, MAPK8IP3, ZSWIM4, AMN, MOSMO, CNKSR1, ABHD6, ANK2, GOSR1, ARNT2, STRN4, REEP3, BRD1, SLC41A2, GARRE1, FSTL4, BTBD10, SUSD4, MAP3K3, DNAH10, LINGO3, ULK1, PVR, PRR21, TUBD1, BTAF1, SIGLEC15, ATF7IP2, RAP2A, AP1M2, CCNYL1, CERKL, AKAP8L, WDR90, ACVR1, CSMD2, TMEM161B, CCDC22, MVP, KCNH2, PARVG, HSD17B4, PARP16, CDH26, TM9SF1, HLF, MYO1F, ANO8, SKI, EXOC2, TRIM9, ALPG, SNX2, SCP2, GLYATL2, PNMA6A, PRR20C, ANTXRL, CAGE1, ARRB2, CT47A6, NOX5, RELL1, SGSM1, ZNF428, MAN1A2, ADSS2, YTHDF2, CDHR1, KATNAL1, USP24, MICAL3, EXOC4, HOOK2, SLC12A5, COL5A2, THEM4, CTHRC1, PIAS1, PACS2, ASIC2, ZNF460, FIGNL1, FANCI, TPD52L1, MAN2B1, NEU4, MAGI3, MACROH2A1, KCNN1, PPFIA2, GTF2I, CGB1, RIN2, SNAPC3, NPIPB6, CDH1, EHMT1, NDUFS1, ARL13B, OPRD1, OLFM3, TBC1D9B, IFI16, PLEKHM3, TAP1, BAZ2B, FSIP1, ANKRD6, HDAC5, ZBTB45, PPP2R3C, NHLRC1, TASP1, KIF13A, TMEM121, GCNT1, PGLYRP2, AKR1A1, NLRC3, RECK, AKT1, YARS2, TPR, OXGR1, KALRN, ABHD12, KCNA1, PCLO, VAT1L, RESP18, UBAC1, LDB3, OXT, TCP11, SLC25A6, ADGRL4, SLC19A1, CRKL, NAALADL2, TPO, SLC12A7, DLG2, DSCAML1, CCDC8, SYNE1, GPHB5, ROR2, C2orf15, FRY, BICD1, TRH, FAM217B, PRKN, TMEM171, SIK1, ARHGAP22, STYX, CCDC184, SLC5A7, NACC2, HLA-DRB1, CFAP92, TMEM91, ASAP2, RRAD, UTRN, TMPRSS12, RNF223, PCCB, SLC6A6, PPP4R3A, PEX11G, CASZ1, NDNF, SOX4, RPRD2, STXBP5L, BRWD1, LY6G5C, GCGR, ANKS1A, MTIF2, PLCXD1, KBTBD12, TIAM1, PI4KB, CCDC30, SLC25A26, MARK4, LYPD5, USP20, GHSR, STARD9, RLIM, NBPF11, ENOPH1, ARMC2, CRLF2, SLC37A1, SLC3A1, LBP, H3C4, TMPRSS2, RPL17, PHACTR2, KIF4A, PARM1, DOCK3, PEAR1, ITGBL1, CD1E, DNAH5, ARL3, ITPKC, ZFP90, PHIP, TRIB3, UBL3, GPR42, CCDC17, SULT2B1, FAM91A1, EML2, SPATA6L, RGS3, WASF3, SYT5, SLC2A11, GLTPD2, CALCOCO2, ZNF493, UBALD1, HDX, TTC9B, DHX57, EOLA1, TRIM22, ARHGEF16, IGBP1, CSNK2A1, YPEL3, MAPK10, CDH18, USP54, EWSR1, CNTNAP3B, PLA2G7, BCAN, NUTM2D, QTRT1, OTUD7A, CCNP, FAM236A, TUBB6, CPXM1, BPTF, FLOT2, WDR4, GRIP1, NDUFA11, OR2Z1, MPPED1, MMP16, ZNF618, ARMC8, KCNS1, ENPP7, TAFA5, TTC9C, DUSP8, SEC14L5, GATA5, STARD13, GRIN1, SMOC1, DNAI1, MRPL54, F9, LATS1, WDR70, SNX30, CNTNAP3, PTPRD, PTPN14, DACT2, OTUD1, DIP2C, CCNB3, ANK1, UPP2, STC2, YPEL2, KIAA1671, KCNT2, UBXN8, KCNH6, AK9, LAMA5, MCM3, RNGTT, ASB18, ELK4, COL23A1, WNT2B, SFPQ, LPAR5, CD96, DOT1L, SMTNL2, SGCG, ATP13A2, PLK1, CDKN3, PADI4, STK3, PRSS3, VCPIP1, ZNF568, DHX34, TMEM131, PC, COX6B2, ZFR, SETD1A, RPTOR, SLC1A1, HECW1, SMCO3, CFAP73, RBM47, PPP2R3A, KIF26B, C5orf22, MSI2, TBC1D16, IGLON5, MYO16, MTARC2, DPYD, DES, NCSTN, F7, GOLGA3, DNAJC21, CRYAB, SLC22A31, SLC35D2, PPP1R26, DGKB, ELAVL3, PIP5K1C, ZSWIM5, GGTLC3, SLC25A10, PCGF6, SGK2, POR, MRPL46, NEFH, MED25, ZNF276, POU4F1, CLEC16A, ATXN7, FAP, ADAMTS3, BCLAF3, BANK1, CDK17, CCDC34, DAG1, ATG4D, PLB1, RFPL2, LRFN1, ASMT, BHLHE22, CBLB, RTP3, ADGRL1, ZNF584, LAPTM4B, INPP5K, HSDL2, C22orf39, SAMD14, ZNF565, NAA38, C1QTNF4, HIGD1A, FAM186A, TOR2A, CPNE7, C2CD4C, MEIOB, SND1, HTT, WNT6, BNIP3L, ITGAD, FOXJ3, FAM180A, ZNF451, RASEF, DRC11, OGG1, PLK3, FAM13A, TAF7L, RABEP1, ZNF771, RNF150, AGO4, IGDCC4, ELFN2, FBP2, SESN1, HECW2, SPOP, TOP2B, TMEM150B, NUPR2, PDE9A, WDR26, GPHN, ZNF462, SPACA6, HMGA1, KCNG2, SDHA, TRIM29, R3HDM4, HYLS1, SLC16A8, TMEM35A, SMYD4, RGPD8, HGSNAT, ST8SIA5, ASL, SPACA1, ABCA3, LMO1, RTF1, TENT2, KMT2E, PDZD2, MIIP, SAE1, SLC66A2, SIN3A, PPP1R42, ZSCAN10, CDNF, ATXN7L3B, PLCH2, PPIL6, ZBTB7A, EMC7, ITGB4, PTMA, FAAP100, SIN3B, DLGAP2, CPAMD8, RPL22, JADE1, SCN1B, TBCB, BOP1, CCDC77, PCDH1, RELN, CORO1C, MBOAT7, ZNF628, CTCF, DAB2IP, TDRD5, PRODH, TPCN1, ACTN2, MTDH, FCRL1, MAVS, TCEANC, KIF17, DTHD1, PRAMEF18, KCNMA1, GLMN, CNNM2, MAPK6, NCOR2, TCF20, GAPVD1, CGNL1, STARD6, CLK3, PRAMEF15, TRABD2B, PID1, PKIB, PLOD2, KCNH1, CDC42SE2, SUZ12, UNC5A, CELF6, SDCCAG8, AKNA, NEU3, PCMT1, CYTH4, KIAA1549, FNBP4, ADH5, IRAG1, DEAF1, DSCAM, LARGE1, CSNK1E, ROCK1, NLGN4X, COL18A1, QPRT, ZNF384, LRRC3B, MYH9, CLIC4, PTCRA, USP42, AATF, SSR1, AASS, ZNF626, TNK2, ANHX, OR5L1, GPR33, AP1M1, NLRP2, HSP90AA1, ERN2, LIN54, PCIF1, KIAA0319, OPA1, HRH1, MCCC1, C19orf38, POLK, KCND2, SYNGAP1, ZBED4, C12orf42, RPP40, ANAPC11, TANC1, PBX4, RNF152, MYO10, DCDC2C, RREB1, ASCC2, PLGRKT, TMBIM6, VMP1, MAPKAP1, TENM2, UBE2L5, P2RX5, XPO4, IRF6, DPM1, PTGR3, FAM227B, RNF4, ADCY2, ZNF207, AP4E1, CT47A12, SLC15A1, DHX40, MBIP, PIEZO1, C4B, KDM2A, CRTC1, PKNOX1, ANO7, USP19, KCNG1, GBF1, S1PR4, CLIP1, SNX9, UNK, FRAT2, PPP1R12C, KLK8, YIF1B, D2HGDH, LENG9, INSM2, SPIC, NRG4, KCNA6, TIMP3, ZIM2, AGO3, TRIM71, DENND5A, MICU3, UBR2, ZNF670, TNR, SEC24D, ZYG11A, MTMR3, PNPT1, SKAP2, FMO5, SPTBN5, PEMT, TCAF2, CYSLTR1, GRK4, CT47A10, BCKDK, ATP2C2, BMAL2, E4F1, BTBD8, TRUB2, TERF2IP, KCNQ4, SRSF5, TTLL5, MYO7A, CEMIP2, KEAP1, ARHGAP8, MAX, TATDN1, CCDC85C, GTF2H2, JAM3, ISG20, PPIL2, PRG3, RNF25, CTDSP2, NDUFA12, CD226, ARHGAP35, SPMAP1, HPCA, MARCHF5, ARHGAP32, GRK3, RAD18, MEMO1, ANO2, TAL1, SAMM50, ACVR1B, OR4N2, TMEM170B, SLC9A3, CORO7, AGXT2, VPS37B, CCDC7, LPIN1, RNF213, BCL2L14, UBXN1, RBFOX3, RBM20, CPNE4, ARSG, DHX58, ZBTB32, CHD9, HERPUD2, ASNS, POU3F1, MYCBP2, C2orf68, YY1, CCND3, FBLN1, APBB2, PPP1R18, POLD1, ARHGEF35, PRICKLE2, VSTM1, TMTC4, AJM1, CSNK1G2, CCDC183, CBLN4, ADAMTS14, ANAPC2, RPS6KC1, CACNA1C, GALP, PRAC2, ERICH6, SLC8A2, SOST, WAPL, CACUL1, ATP5MJ, ERBIN, CATSPERD, SLC15A2, PIP4K2B, ZSCAN1, DDX19A, PPT1, RPL11, AGO2, RNF111, ADARB1, SFSWAP, ZNF865, NOTCH1, COL6A2, DNMT1, TOP6BL, PCCA, PPP2R2D, DPP7, UBE2D4, ABO, IRS4, RALGAPA1, PIK3C3, UQCRH, NWD1, SH2D4A, LTBR, CCDC134, HOXA7, PHLPP1, UBN2, DACT3, CDC42BPB, BIRC6, RTL9, GCAT, LMO4, CPQ, RBL1, HORMAD2, ZNF763, OCLN, KCNJ12, MKNK2, CAPN1, SAP30BP, NME1, PLEKHD1, RTN3, ZUP1, ZNF805, SYN3, CACNA1B, HIP1, HIBCH, RGS22, ITGB1BP2, PIF1, ZNF345, SCRT1, NPIPB4, CLMP, CADM4, PCGF3, EEFSEC, LGR6, STRC, BICRA, ZCCHC14, CFC1B, SPTSSB, PITPNC1, GBGT1, ANXA2, OPA3, CLUL1, SLC44A3, ZNF561, ZFYVE26, VEPH1, RRP15, FANCA, ARRDC5, TUBA3E, GTF2F2, PLCD3, FLT4, CWC25, TMEM154, ANXA7, TXNDC16, LRRC27, CDH24, SHISA8, MYO9A, MBOAT2, CT47A9, TJP2, NDN, AKAP13, C2CD4B, CRYBB1, SHISA7, ST8SIA4, USP36, ME2, TEKT1, EPOR, HEPN1, EXD3, GATAD2A, C14orf93, MBOAT1, RIMKLA, BACH1, KRT27, CT47A7, LPO, HOXA6, KCNG3, SERP1, AVP, MRM1, FGF3, TFCP2, XPO7, ADAMTS17, AKR7A3, EPCAM, ZNF557, GARIN5A, CACNG7, DENND3, RBMXL3, HIF3A, LSM2, CT47A8, DUS2, ETS2, TENT5B, SLC30A9, CMC2, RWDD4, TMEM239, TWIST2, NSD1, RIMBP3, MEIG1, AGRN, BPHL, ABHD11, ATP10B, KCNH3, RELB, DMRTA1, AMOTL2, KLC4, ANKRD33B, KNL1, HSPG2, CAPS2, HOXA2, TMEM44, ENO4, TUBG1, WDR27, TAF15, RPH3A, SMG6, RSPO1, RNF145, NPHS1, FBRS, ATXN2, HDAC4, ALCAM, ANKHD1, PRKCZ, LCOR, PRMT1, PPP6R2, AHRR, DBX2, SLC4A8, HOOK3, EXOC3L1, CFAP74, NRBP2, SDR42E2, RAB5C, F12, GSE1, ALDH16A1, SLC7A5, PIN4, SOWAHB, PRNP, LPCAT2, MISP, COMMD8, TOP2A, PPP2R1A, RHPN2, TXNL1, SCN4A, C19orf47, ITPR1, MARCHF2, SMTN, SLC71A2, TCF7L2, ARL15, HSPA6, PCNX2, DDHD2, PPP1R21, M1AP, PPP1R12B, SETD3, PPA2, CT47A2, EGR2, RPS10, DNAJC13, CASP8, SLC9A1, ZNF177, ARPC5L, SACK1F, DAXX, MEGF8, ZSWIM2, ARHGAP11A, NFRKB, WWC2, RPL7L1, SYNM, CHAC1, NEURL1B, CACNA1I, AS3MT, CPXCR1, EYS, KCNB1, ABL1, KRT6C, TMEM254, TAF2, NTRK3, VCL, PSMD11, TRIOBP, CFAP65, ATP8B3, ANKRD11, C8orf44-SGK3, DLG1, KCNQ3, MASP1, MRGPRE, IGF2BP2, DKK1, NEURL3, ZNF335, TMED10, MYORG, ACIN1, MYO9B, CFAP20, CT47A11, STAC, NAV1, GSTO2, TP53TG3C, CNTLN, CRISPLD2, PIP5K1B, MIB1, SYF2, HAPLN1, SKA3, HESX1, ACACA, DDIT4, BRSK2, SNX6, OSBPL9, ATP8B4, SLC35D4, MROH1, FOXK1, KCNMB3, GAGE2B, BUD13, ARMH1, ST7, GAK, ERC2, DENND1C, CDH22, MMEL1, PLCD1, FCER2, TERT, RGPD1, PPP1R16B, TMEM215, LRP5, CD40, DYRK1B, SPESP1, CDK19, MMP9, ZNF609, BEST4, APLP1, HOXC6, MFN1, PHETA2, RFK, TEX14, EGR4, SYMPK, GAL3ST2, STAT3, FAM222B, CTSL, CCDC57, MAMDC2, EIF4E1B, AUTS2, ZNF707, PLPP2, XRCC6, GAGE12B, RIGI, UGT2B17, PTGR1, NELFB, MICU2, AKTIP, ZNF583, SNX10, NBPF15, ZFAND4, NTN5, CERCAM, TMEM250, TNXB, ZNF675, GAS2, MYT1L, ENSA, RYR3, TTLL8, TMEM108, KIAA1191, TMEM132B, PLEKHA5, DENND2A, C10orf143, SIPA1, FUT3, LIMK1, HVCN1, C5orf34, STAG1, LRP1B, GOT1, GREM1, ZNF616, ZNF444, OSR1, SART1, BAIAP2L1, SIKE1, TRPC4AP, BTRC, CASR, NLK, FKBPL, SPOCD1, ATL1, AGPAT3, SPAG7, TRPC6, OSBPL1A, PHOX2A, GRM4, MYCL, ZNF598, MAP1S, GOLPH3L, TSPAN1, MLLT6, SETX, PSPH, COL25A1, ZPBP2, PRSS36, ZNF487, ZNF383, SELENOI, CORO1A, NPEPPS, CALY, SPOCK1, TRA2A, GAGE12C, ARHGEF39, MAG, FUCA1, CCDC177, UBE3C, MYO1C, IP6K1, TSPAN9, ADRA2C, TBC1D13, CEL, GLP1R, ZNF354A, PSPC1, ZNF83, LARS2, KLK4, NFIC, TRPV1, KLHL3, LRRC36, KDELR2, NKAIN3, ARFGAP1, KANSL1, ZNF589, RTBDN, DST, CHMP1A, PEAK1, MYF6, LZTS3, ADAMTS13, PTPRJ, CYP4A11, USP7, PSG8, LCE3C, SNX5, ASPDH, MTERF1, HAGH, TRIM2, TBC1D22A, STIL, RBPMS2, STK36, WIPF3, BEGAIN, NHLRC3, GTF2F1, RABGAP1L, ATF7IP, MON2, PDE4D, SERTM2, KIF26A, LZTR1, ITGA1, MUC19, SACK1B, VPREB3, TRIP6, PLCB3, PPP2R3B, ZFTRAF1, ZDHHC11, PDE8A, CCNL2, CACNA1D, DCTPP1, KCP, FAM47C, LHX6, GPR55, SEC61A2, FOXC2, WDR62, PLXDC1, CFAP53, PIK3R6, APOL5, SIGLEC16, TUSC3, ASPG, ERCC8, TRAF2, MAP1LC3B, RGS12, NUAK1, POC5, KDM5B, MIGA2, FUNDC1, ILF3, CLTCL1, ITGAL, DLGAP3, ATP6V1E2, NADSYN1, NPIPB11, BMP6, GUCD1, CADPS, TRIB1, SH3RF3, CCDC6, SLC18A1, HAPLN4, SPRTN, MAML2, POLR2F, PRCD, ARPC3, PRSS33, MON1B, PPIP5K1, RASAL3, XXYLT1, ZMYM4, PCNX1, P2RY2, GOLM2, ETNPPL, KIF6, ADH1A, C4A, STRADA, NPY4R, PRR4, DDX20, CHRNB2, NUP210L, IQCF1, PRR19, RPS19BP1, CORO2B, CEP128, CLSTN1, FAM43B, CELA3A, ZFP57, NT5C2, FCHO1, CCDC149, L3MBTL1, DAPK3, FGF9, PCDHA4, TUBA8, RFPL4AL1, VAV2, MRPL14, COL6A1, SDK1, CT47A4, PSMB2, IRAK3, CD164L2, BBS9, RABL6, IGSF9B, RNF38, ARHGAP39, GET1, PLA2G4B, KIF1A, TBC1D4, TTC28, ATP2A3, INHBB, PSG11, POU3F4, INPP5A, PTGS1, COL8A2, GAA, ACOT8, MPZL1, GTF2IRD2B, TLN2, SPAAR, ADAMTS2, ZFP37, IL6R, JAKMIP3, PPA1, GYS2, NSUN4, ZNF878, ARSI, KCNQ2, SLC25A33, MYO1D, SRR, SPPL2B, PXN, LENG8, TCF24, CLDN12, SULT1A2, GNG7, DNAH1, FRRS1, SLC25A18, RNF112, GNAS, NAA40, SPTBN4, MAJIN, TNMD, NLGN3, NOTCH2, CETN1, TPTE, RNF217, APC2, TNFRSF13C, C20orf203, RAB10, DNHD1, FLT1, TRIM8, PRUNE2, DCAF15, ANKRD34C, FAM90A7, GPATCH2, PHGDH, CHID1, RAP1GAP, PALM, FCHSD2, YBX2, GPC5, MPP7, FCAR, GCC2, PJA2, ANKRD13C, ESCO1, RPS6KA2, SRD5A2, SCAMP5, ENG, ORC3, KCNMB2, PRAM1, MRFAP1, EDAR, TRPS1, TTC7B, SLC9C2, SPACA9, SLC2A9, ARL4C, ASCL4, MAP3K19, MOXD1, TMEM89, DUOX2, CYFIP2, UBE2L3, ZNF454, RAMP3, GATAD2B, COX10, WDR12, HES5, DPPA3, SHROOM1, PLEKHA4, NME7, PLCB1, DHX9, COXFA4L3, CLOCK, ANKS3, DMPK, METTL9, GFPT2, EPHB1, TMEM145, BCL7B, ZER1
